Paper: PMC11537666
Gene lists read by software from the paper's tables and supplementary files (Rummagene). Names were converted to human gene symbols, whatever the organism studied; row order is not kept.

Column: medi-103-e40374-s002.xlsx-S2_Table-Unnamed_2
Genes (71): ADA ARTN AXIN1 CCL11 CCL13 CCL19 CCL2 CCL20 CCL23 CCL25 CCL28 CCL4 CCL7 CCL8 CD244 CD274 CD40 CD5 CD6 CDCP1 CSF1 CST5 CX3CL1 CXCL1 CXCL10 CXCL11 CXCL5 CXCL6 CXCL9 DNER FGF19 HGF IFNG IL10 IL10RA IL10RB IL12B IL13 IL17A IL17C IL18 IL2 IL20RA IL22RA1 IL2RB IL4 IL5 IL6 IL7 KITLG LIF LIFR LTA MMP10 NGF NRTN NTF3 OSM S100A12 SIRT2 SLAMF1 SULT1A1 TGFA TNF TNFRSF11B TNFRSF9 TNFSF10 TNFSF11 TNFSF12 TNFSF14 TSLP
